Paper: PMC2865462
Source: Rummagene, which extracts columns of genes from supplementary tables. Genes are given as human symbols even where the study used another organism, and not in the table's order.

Column: 1477-7819-8-32.nxml--Cancer_Genes
Caption: associated with human breast cancer in breast cancer tissues and compared our results (Table **2**)  Recurrent gains in breast cancer tissues with examples of some candidate oncogenesJUNMYCWISP1FGF8HRASFGF4STARD3MMP28GH1;GH2MAP3K3
Genes (9): FGF8, STARD3, MAP3K3, FGF4, MYC, CCN4, JUN, HRAS, MMP28
